Paper: PMC8293744
Source: Rummagene, which extracts columns of genes from supplementary tables. Genes are given as human symbols even where the study used another organism, and not in the table's order.

Column: Table_3.XLSX-A_2_965_MNV_in_at_least_5_ind-gnName
Caption: the different consequence categories; the details of impact variation per MNV are given in **Additional File 3**  List of MNVs with two phased SNPs (position on the Galgal5 chicken genome) identified among the 382 chickens from 11 populations with their functional impacts (newConseq) and their constituent SNPs (oldConseq). (A) List of 2,965 MNVs identified in at least five individuals. (B) List of 5,416 MNVs without filtering on the number of individuals supporting the MNV. For the two tables, the population number (popNb), the total number of individuals (indNb_total), and the population name with the individual number per population (popName_indNb), in which the MNVs have been observed, are provided. AA, amino acid  Click here for additional data file
Genes (1202): FOLR1, PREX1, ANXA4, HSD11B1L, NKTR, SNTB2, AQP12A, GART, SLIT2, PRKDC, MTMR11, CEP164, SPRTN, PPP1R21, PABPC4, PON2, FBH1, PANX3, RGS12, COQ2, LRP1, NUP210L, SHISA2, HOXB1, BLM, SLC18A2, MINDY4B, DHDH, TUBB4A, DPYSL4, CNGA4, PLD4, HARS1, CDON, NID2, VWA8, CNNM4, ENTPD7, SYT15, NSUN4, HCN4, GIPC3, BBS10, TEPSIN, AFG1L, CYFIP2, KCNK18, DECR2, CCDC125, PGAP3, LARP1, OTUD4, SORL1, FMO5, GTF3C6, EXTL1, ADRB1, CUBN, INCENP, MRPL19, RECK, DNAJB2, JCAD, NQO2, PDCD11, P2RX4, SLC27A4, DRC12, KIFC1, CCDC73, CYFIP1, MKI67, CAPS2, CYP2W1, CATIP, DYNC2H1, RTEL1, CEP55, PLXDC2, RIC8B, MVP, INSRR, ABCA9, CCNI2, ACTC1, XKR5, TNS1, SEC23B, DAZL, C4A, NLGN2, ACACB, UAP1, THSD7B, CFAP74, CD55, XPC, GSDME, PCYT2, CENATAC, UGGT2, BTBD8, MCMDC2, CSNK1G2, MYO1D, RNF32, B4GALNT3, PTPRG, ANKRD34C, HINT3, EMC1, VSTM2L, FHDC1, SYT16, MARF1, KIAA1210, ABCC9, ABCD4, TMC7, SENP1, CCDC97, ARPC1B, NCKIPSD, FAAP100, TOMM34, CIC, HSP90AA1, SCN3A, CHRNA10, SPC24, F2R, FRAS1, IL16, IGF2R, GFUS, MYO3A, CDH1, TSNAXIP1, RO60, IQUB, SCYL1, SRR, MED1, NOP9, DTX2, OTOG, HERPUD2, SPEG, VAV2, DENND2A, SCAF4, PRMT2IP, FLT1, FASN, CRP, SYNE3, JAML, EEF1AKMT1, FAM53B, UBAP1L, SCN1B, RIF1, DHTKD1, ANKDD1B, H2AX, SETDB1, PBX4, HARS2, GUSB, GDF11, SHROOM4, GRIN2C, ACAD10, RASA1, ASXL1, CD8A, NDUFS2, OSBP, ZNF254, SIRPA, KLRF2, PFKFB3, MLH3, ZNF335, NUBPL, CFH, HMG20B, CEP97, HRG, WDR6, COL14A1, SPCS1, ASB12, ANKRD24, TPD52L2, VWA2, ALMS1, MICALL1, CAT, ZHX3, C7, RGS21, ERMN, ARID3A, TGM6, CFAP221, DUOX2, SPTB, CD109, ATG9B, FZD9, SEMA3F, SETDB2, DTWD2, NUDT16, ZAR1L, APTX, LRATD2, AS3MT, ATP8B2, CEMIP, ZCCHC9, LRRK2, RRP12, SCN5A, SCAPER, CAPG, SLC24A4, RXRG, MKKS, POLH, ACBD5, FHOD1, FANCB, REDIC1, CCDC12, TUBA1C, LMTK1, ULK1, GRIA1, AKAP9, P2RX7, SKA2, WDR88, ERCC6, AMN, GALR3, CBX2, TMEM156, PLRG1, PPP1CB, EPCIP, EEIG1, MOCOS, ZCCHC4, SNRNP200, GZMA, YEATS2, LMO7, MARVELD3, XYLB, SACK1F, SELP, KRT80, NUP42, AHCYL1, TAP2, CASS4, SAFB2, MRPS22, CHAT, SYTL1, PALB2, LRSAM1, PPT1, TIMD4, CILK1, PABPN1L, FGFR1, RNF6, EXOC6, ARHGEF12, EVC, CAPN1, TICRR, ROBO4, HSD17B12, ENPEP, THRSP, MYCBP2, KREMEN1, SEC14L2, COL7A1, DDX17, KIF20A, RINT1, ASPM, SMIM3, TSPAN33, FAM184B, CSF2RB, ALX4, KPTN, NECTIN1, ADGRF5, SFMBT1, SSB, THRAP3, MED12L, JPH3, NEMF, RTN1, TUBA4A, LOXL3, SLC35E3, AP5S1, NDST4, TGS1, FAM120A, CARD8, RASA4, SHROOM2, GTPBP8, RPH3AL, ALAS1, HPS3, ASAP3, CASP8AP2, SDHB, AMY2A, SLC12A5, CHGB, PIAS3, DTX3L, MTCL2, ZNF777, ZFHX3, TSR3, PRR5L, ELP1, PLA2R1, CLCN5, USP16, METTL18, PSMD3, ARMH4, MCM9, SEC31A, HSD3B7, TSNAX, WDR26, NUMA1, HPS4, FLT3, SLC18A1, STX8, PRSS57, PTPRF, USP53, SRRT, LCOR, CTNS, SIX3, CD8B, PKN3, PASK, PPP1R9B, ZP1, THNSL2, UTP25, SLC60A2, LRRC74A, OTUD6B, KLHL31, SP5, GCN1, FANCA, ALPK1, NRK, KCNK15, RSBN1L, SLC67A1, CEP76, SHROOM1, MYSM1, RTCB, IGLL1, STK10, ZFYVE26, TRIM33, IBSP, CHRNA2, DOT1L, CASP9, FANCE, PAX3, KCNB1, ATAD5, TLX1, R3HCC1, CD34, FSTL4, WHAMM, UTP18, MAP2K3, NOXO1, CSMD2, GLYATL3, AIRIM, CYP1A2, RPS7, AGTR2, RTKN2, ARHGAP31, SLC35A4, CCDC88A, TSTD3P, UFL1, INTU, LYPLAL1, KCNK3, RNF19B, FNDC3A, WBP2NL, TSG101, NPHP4, PVALB, RILP, GZMM, KCNN3, ATG4B, KCNA7, CDKN1A, CCDC174, PDIA4, PLA2G4B, GORASP2, FMN2, TEC, SLF2, HESX1, HEG1, SPRYD4, MINDY1, GPR107, VPS13C, DEPDC7, WDPCP, USHBP1, PRAP1, FRMD7, C1QTNF8, ZNF438, ANKRD13B, DNAI7, KCNH2, GSAP, TBX22, TYW2, LDLRAD3, H3-3B, DDX31, PPDPF, CNKSR1, RAI1, MSC, DGKG, VPS13A, CMTR1, TBC1D31, RNASE6, SELENOW, ZNF692, TAP1, ARHGEF28, NOL11, PLCG1, MUTYH, MCRS1, PTPRZ1, CD200R1, CEP162, PARS2, PBX3, UBXN4, CEP19, TNFAIP3, ADGB, ELL, TCEANC, OCEL1, RAB8B, MTDH, GTF2I, EPB41L5, B3GLCT, FOXG1, KMT2A, SHPK, HPCAL4, INPP5F, CNDP1, DIAPH2, ATP2A3, AKR1E2, KLHL40, WRNIP1, HELB, NRSN2, CWF19L2, SLC7A3, CDC42BPB, KLHL27, LTO1, NEDD1, RTTN, GOLGA4, XKRX, SLIT1, PLAGL2, FCER2, RANBP2, FAM120B, SETD2, ACTG2, KCTD12, ADPRH, PCSK6, PCBP4, PARP12, ARHGAP36, PGPEP1L, LCA5L, CLRN3, PTPRB, CLRN2, GAREM1, SLC46A1, ZNF609, BTBD19, KIF1A, CAMK1, PRDM8, NADSYN1, DCHS1, DBX1, SHOX2, NKX6-1, RNF17, WRN, CLIC4, CEP104, SLC8A1, ODF2, ST6GALNAC2, TWIST1, ABITRAM, PLGLB1, CCNF, COL4A2, SACK1D, OTOF, GBP1, CDHR5, FAM171B, POMGNT1, GDF3, HEMK1, SMG6, SCAF11, HOATZ, STOML1, SLC22A5, HTT, PCOLCE, PPM1B, ESYT3, SNTB1, EPHB1, KIF15, AASDH, PLEKHG4, SLC22A2, TRPC5, PECR, GRIK3, SDC3, CKAP2, CENPQ, PFKFB1, LY75, FUZ, GPAT3, ATL2, KDM3A, ADAMTSL3, TCF7L1, HEYL, OSMR, PURA, GRIK4, COL4A4, SLC26A11, PITX2, FNDC1, NSUN5, SALL4, FAM117A, SUSD1, FZD2, ACRBP, SLC30A8, PKD1, PPFIA2, LARS2, PTTG1, IQCB1, POLR1C, NPTX1, PTPN14, CCND2, EFCAB5, GASK1A, RBPMS, INSYN2A, POLN, MRPL1, SLC4A1AP, MYH7B, CFAP251, NEIL2, SLC12A7, KIF4A, SERINC2, RNF145, RAB11B, BLTP3A, ARHGAP30, KIAA0586, TCTN1, CIAPIN1, URB1, UBA52, AHNAK2, ECHDC2, MST1R, CBLN4, PPRC1, SIGLEC1, NGLY1, VIPR2, VPS13B, OLFML2A, HPS1, SLC11A1, CCDC57, JPH1, RPS3A, SNX12, TTC38, MMRN1, TTC21B, TBC1D9, TNFAIP2, CHIA, RHCE, FANCM, GPR37L1, CAMSAP1, TOR1AIP2, ITIH3, MTMR3, PLXNA2, ICE1, PRAG1, MOV10, GZMK, LIG1, C4orf33, CYP27A1, SNX19, SLITRK3, SFXN1, CPAP, KLF10, YBX1, C8B, GOLGB1, ARFGEF3, ZFP92, UTP20, EXOG, KMT2D, ITFG1, RPS6KC1, CDCP1, PDP1, KIAA0319, WDR54, NHS, TUBA4B, GEMIN4, INPP5B, OSGEP, PCCA, CLDN5, TARP, ZZEF1, CREB3L3, CHTF18, MANSC1, BSND, CD5, MORN5, DBH, PGM3, DHH, P3H2, FNBP4, SMPDL3B, POP1, ASMTL, EP400, POLG, KDM5B, SLC7A4, PRPS1, ZMYND10, NEMP2, HSPH1, DPH1, BTBD2, SLU7, KCNB2, ATG7, NDUFS1, HYAL3, RESF1, LYST, ALDOC, LMOD1, MYLK3, CFAP97, GPR157, NOCT, AMY1A, MYO10, ABHD11, ABCG1, CRNKL1, LACC1, GPATCH8, BOD1L1, FGD6, SIX2, KIF25, TRIM45, OCSTAMP, TTC29, GPR35, LAMB2, OASL, CHAF1A, CARMIL2, RNFT1, GTF3C2, SSBP1, ART1, ZNF703, MYO1G, CD244, C2CD3, PTPRJ, PARPBP, UEVLD, CCDC82, RPRD2, NR2C2AP, STING1, MCC, KCNJ9, ARID5B, INTS6L, NLE1, GNPTAB, AHI1, GGA2, IRF9, HAO2, KIF26A, AKAP17A, AOC1, KIAA0513, TBC1D9B, NOP16, SRSF6, TOP2A, STRIP1, KIAA1549, STIL, VARS1, LETM2, EEIG2, GP5, TELO2, ARHGAP40, PRKAG1, STAB1, TMEM214, LOXL4, IFT140, PCSK4, USP24, SEC16B, CTNNBL1, CBLN1, ALG2, DIS3L, RNASEL, GNAI2, ST6GALNAC1, LZTS2, LLGL1, MFSD2B, MTHFD1L, IL15, HIC1, AFG3L2, SNX14, NALF2, NES, ACSBG1, TRMT2B, PLIN4, AP1B1, SPR, NUAK2, CCDC126, RAD51C, TMC5, ZNF395, HSPA4L, PNISR, PICALM, AKAP7, MYG1, CCDC13, TNKS2, TAF1D, IGF2BP1, PCDHGC3, DUSP15, NOP53, TOP2B, OMG, CACNA1S, SYNE2, ELOVL5, MAD2L1BP, CNOT6, MPDZ, FCHSD1, ECE2, CD3E, AARS2, C19orf44, TUBB2B, DACT1, SETD7, BLOC1S6, MYBL2, RET, ZC3HAV1, PDE1B, CHRD, PROSER2, ERN2, NKAPD1, ASXL3, CEP192, FANCD2, CACNA1I, C1QTNF1, CDHR3, NIPAL1, PROCA1, APOB, PODXL2, EPHB6, FANCI, RYK, USP43, CAAP1, DYSF, PCMTD2, ARID4A, KCTD19, LAMB1, PIDD1, ZNF318, MPG, ABCB1, FKBP15, DGKH, GPR156, REXO1, DUSP6, ALG14, NBEAL1, AVL9, FAM124B, CYP46A1, LMF2, ATP8B3, KIF14, CLMN, H3C1, F8, GLB1L, UMODL1, ARHGAP26, ZPR1, METTL25B, SSTR1, CRB1, ANKRD42, NME9, PRIM1, ITIH6, RAB17, LSM11, KTN1, CYP1A1, ADGRD2, ARID3C, C18orf63, PPP6R2, MRAP2, GAMT, LMBRD2, DUSP12, MAST2, TBCE, TARBP1, P2RX3, EFL1, MTMR4, ATR, CYP4F11, IPO4, PTER, FADS1, SSBP3, MTRR, TG, WWC3, CELSR1, PAK3, SNRPD2, PDE3B, PDLIM7, ADRB3, WDR90, SYNPO2L, BTBD1, PLXDC1, PLCH1, FBXL3, RNF223, B3GALT2, MAB21L2, ABCB11, RANGAP1, MDC1, COL18A1, HSPBAP1, ADAMTS13, MEI1, CD48, CORO7, C3, CEP290, THRA, DHX34, C2CD2, AKAP11, PUM3, PUSL1, USP4, C6orf132, SPAG16, BCR, TBXAS1, DOP1A, NR4A1, XIAP, CHD5, GLE1, SCN9A, IGSF3, WDR11, ZBBX, CD300LG, CBX6, GNPAT, GPSM1, SMG5, TNN, MKRN2, DOCK10, CD200R1L, TTC3, NIN, KNTC1, FTSJ3, AHNAK, EPHB3, TECPR2, DNAI3, POPDC2, SNX5, ARHGEF3, CDK2, SLX4, DNAAF5, LTN1, ADCYAP1, PCGF6, CTTNBP2, PTPRC, KDR, RASAL3, ARMH1, RARRES1, TAPBP, METAP1D, CACNG7, HPCAL1, MYO18B, BAG4, GFRA4, DYNC1H1, GPRIN1, HMMR, ADD2, DDR2, CNNM2, MMP16, LHFPL4, HSPA12B, KCNH6, UBE2V1, SKIC2, OBSCN, TMX4, PYROXD2, RPAP1, BRD2, NR2F6, RBM6, TNRC18, TLE3, LAMB4, EPB41L4B, AGTRAP, THYN1, HPDL, PDE4C, FEV, DDO, C3AR1, KATNIP, TAF4B, USP2, NUBP1, KALRN, NUDT7, GNPNAT1, EXOSC10, ZNF142, GPR83, ACKR5, KCNJ3, LRRC14, PCDH15, LACTB, TTF2, CHRNA4, KAT8, CATSPERE, KAZALD1, DYM, NOL8, GNL3, DOCK11, VEGFC, MVD, NUDT9, AFDN, LRRC75A, ITGB3BP, CCL26, ZGRF1, NPL, ARSD, LASP1, PIEZO1, COL28A1, RAPGEF4, SLC60A1, DNM2, NDUFV3, CMTR2, NMRK2, METTL25, YTHDF1, DRD5, DNAH1, SLC4A1, SMG8, GLT1D1, ANKRD40CL, NRXN3, HYI, HAPLN3, SEC24A, MIA2, SPATA17, MYO7A, MAPK10, PARG, EDA2R, BUD13, PCDHA1, CD200, IFT81, TERF1, CHD7, CREBBP, FGFR4, ASNSD1, XRRA1, SEC23IP, ERMARD, DLX1, ACVR1B, RNF213, TENM3, LAMA5, DOHH, TMEM128, TMEM177, CHST9, CEP250, CD44, LIMS2, GLI1, BACE2, MADCAM1, TET3, SLC9A7, SMARCC2, CC2D1A, ESPL1, ARHGAP24, SLC30A6, H3-5, C1QL2, RPLP2, CFAP70, PNPLA8, ABCA12, TRIM59, INKA2, UTP14A, FAT4, CAMKV, BBS4, MZB1, VWF, CNTRL, ACAN, ARF4, DMXL1, GATA6, GPRIN3, KDELR2, D2HGDH, SSH2, SEMA6C, FARP1, TCERG1L, RBBP8, BPIFB6, CSPG4, KDM5A, ATP6AP1, CUX2, BBOF1, DCDC2B, FBF1, NOMO3

Column: Table_3.XLSX-B_5_416_MNV_without_filters-gnName
Genes (2040): PDGFRB, KIF3C, CHGB, SPATA46, HELB, GPR156, CRB1, OSGEP, CBL, TRIM59, GATA6, E2F3, AVL9, BACE2, TAPBPL, PGM3, GNAI2, WDR26, AGTRAP, PPRC1, GDF9, TCERG1L, ASB12, COL18A1, PCDHA1, ARHGAP40, SLC18A1, MYRF, RPAP1, PACS1, CPAMD8, DEGS2, DACT1, WDR18, LIMCH1, CASP9, ERN2, CCDC126, SNX5, CYFIP2, CTTNBP2NL, ZIC2, GPR35, SPC24, RESF1, CCDC125, AGTR2, IFT140, CLASP2, TCF7L2, IFNGR1, NALF2, AS3MT, CSF2RB, METTL13, SENP1, SLC35E3, FBLN1, C1QL3, MLXIP, MIA2, IGSF21, GRIK3, IGF2R, PSIP1, TRPS1, POPDC2, COCH, HPCAL1, METTL18, C4orf33, RAB11B, MYO1D, SFXN1, FHOD3, ZNF555, KCNH6, P2RX7, PFKP, FANCA, OBSCN, ATP2B2, PRPS1, TYW2, TG, SPG7, CTDNEP1, FNDC1, KCNJ3, CDC7, GPR62, FBN1, HSPA12B, TAAR1, SMC4, DTX3L, AKAP17A, SHARPIN, ZCCHC4, APOB, ACTC1, SRCIN1, CEP250, CLMN, LLGL1, ABR, TBC1D9, RPS3A, PPP1R26, SRR, ATG4B, SYNE3, KCNB1, OSBP, HPS3, MTHFD2L, ZNF703, CELSR3, PRKX, CREB3L3, FADS1, TRERF1, UBXN4, HPDL, CHRNA4, CACNB4, LRP2BP, PDE3B, TSG101, MED12L, SCN1B, CAPN2, NSFL1C, ARHGDIG, GRAMD2A, LSG1, ACAD10, NDUFS8, IRS4, TADA2B, FANCD2, DEPDC7, PTPRJ, SLC27A4, HOATZ, PLEKHM3, PDP2, PGPEP1L, KCTD18, AHCYL1, PARP4, TBXAS1, MCHR2, TOP2A, ADD2, SLC37A1, SEH1L, BMP6, ALMS1, INTS1, PLK3, KPTN, CCDC142, ITPR1, CBX6, LRRC49, STK36, LAMB1, P3H2, TTLL4, KAT8, RAB44, GUCY1B1, TNKS2, ZBTB20, ARHGEF28, LRRC41, C1QTNF8, PABPC4, SLC30A5, DUSP6, TFPI, PTER, DNAH5, DAB2IP, POT1, NUDT16, ARID3C, HEG1, CHRNA3, LPIN1, TUBB4A, KCNJ15, COL4A6, OTOG, PIEZO1, MRAP2, MMRN1, USP28, DNAH1, TMEM132A, IPO4, GZMK, SEZ6L, EPB41L4B, KDM3A, NUDT7, CYFIP1, GZMM, CENATAC, GSN, SPATA4, MVB12B, STX8, HSPG2, TLX1, BOC, PLCG1, PABPC1L, FANCB, NEFL, KLHL27, RBBP8, CAT, TNFAIP2, MCC, MYLK, JPH1, CFAP65, WNT9A, TNXB, SNRNP200, FAM53B, PPDPF, NOD1, DDO, ODF2, USP24, NRK, KCTD12, HARS2, PHYHD1, DAGLB, RYK, PTPRZ1, DHX37, EPCIP, HEMK1, CD109, FASN, EDA2R, TRPC5, ALAS1, EPB41L3, CDK2AP2, MEI1, PALM, CFAP97, POLN, MKNK1, SLC22A2, RILP, DUSP8, RICTOR, HM13, PFKFB1, HAPLN3, SDK2, FOLR1, ARID2, C18orf63, CYP21A2, SEC24A, C19orf44, ACTG1, MYCBP2, GABRA2, RNF123, CEBPD, CHEK2, ATP13A1, GLB1L, BSND, CIBAR1, KIF1A, RPGR, ATR, MTTP, MUC6, LHCGR, CDH10, UTP18, FMO5, CYP46A1, CD8B, IFIH1, WBP2NL, ALG2, IQUB, KTN1, WIPF1, PICALM, C2CD2, UBAP1L, SSB, SLC6A18, PTPRF, NDST4, CFAP221, NDUFS2, C7, USP16, CTNNBL1, C3, NEDD1, GPC6, SMPD3, DDR2, PRAP1, RIF1, NKTR, SETD2, INSRR, ATP2A3, YBX3, SNRPD2, SEC23IP, SETDB1, FAM117A, LYPLAL1, AKNA, RAB8B, LZTS2, RECK, TEPSIN, SSBP3, CCDC149, CASZ1, OFD1, MOGS, EFHC2, CIRBP, MYO5C, DCLK3, FRMPD1, AOX1, CD200R1, CACNA1C, LMO7, MKI67, MOCS1, MFNG, GLT1D1, SLC7A3, PCYT2, SNX14, AFDN, BANP, FNDC3A, CFAP74, GNL3, DLG3, ARHGAP26, CDH23, LIG1, TMOD4, GASK1A, REN, SHROOM1, PPIL4, PDIA4, PPA2, TMEM128, MYLK3, SLC26A11, DHX34, CRNKL1, KIF7, SEMA3F, GP5, FAAP24, SLC4A1AP, PROCA1, DIAPH2, ESYT3, MVD, RTCB, ZNF800, CDK11A, DNM2, SLC22A5, PCDHGC3, XIAP, PCOLCE, ART1, TARBP1, GCN1, RINT1, NEMF, SPAG16, CBX2, POLH, FLT3, GALR3, SNTB1, NOMO3, JPH3, BMPR2, ROGDI, KIF27, C8B, DOCK3, ECE1, RPS6KC1, POLR1C, ZSWIM3, CACUL1, TRIM28, VSTM2L, ZFPM2, RGCC, KIAA0513, RANGAP1, FILIP1, SLC7A4, DTNA, PBX3, ARFGEF3, MINDY1, CFAP70, RGS21, SUPV3L1, CORO7, AMY1A, NOXO1, MVP, PUM3, CFAP44, ANKRD24, EYA1, MYO3A, AMY2A, ELL, LETM2, CAMK1, HHEX, THRA, SPTB, CECR2, IL31RA, PDZD8, OASL, TWIST1, AHNAK, FAM171B, TNC, FNIP1, PATL2, SMG5, ACACB, CAAP1, DTWD2, MPG, PLA2R1, RNASEL, SYT16, KRT7, DRD5, ABHD11, NOS1, VAV2, IL6R, POLRMT, P2RX4, LMBRD2, KIF25, BUD13, CNGA4, IFT81, TCF7L1, POLR2B, DGKH, SCAF11, PDE1B, CD300LG, CHST7, SPIRE2, CHRD, LEF1, GUSB, FANCI, LIN7A, HNRNPU, CERS4, GPRIN1, DRC9, CHRDL1, SYT14, IL16, THOC7, OBI1, SP5, NR4A1, FBH1, OTOF, NTN1, COL7A1, MEA1, AKAP7, BPTF, NOP9, GZMA, DYNC1H1, GPT2, ATRNL1, ASNSD1, CAPG, CMTR2, PLEKHG1, REDIC1, PLS3, AOC1, AHI1, YBX1, ID4, DBX1, GALNT13, SIX2, MXD1, WARS2, SLAMF8, INPPL1, XK, ULK2, RNF213, GLYATL3, CLIC4, NES, DTX2, MYH7B, SOX13, CLIP2, TRIM8, MYSM1, FHDC1, ZSWIM8, ZCCHC9, OR52L1, STK10, WHR1, EPHB3, C4A, UTP20, CACNA1I, CENPQ, CARD10, ADAMTS10, EBF3, PKD2L2, MICAL2, ZP1, DHRS13, GPSM1, BTBD2, ADCY2, CASS4, PSKH1, GPR137C, OR52D1, SCYL1, METTL25B, RSBN1L, ITIH6, ATP6AP1, NR2C2AP, ADGRD2, ACSBG1, AKAP11, USP54, NADSYN1, H2AJ, AGXT2, PSMC1, ABCA12, C6orf132, TRIM45, CTBP2, LRWD1, CRPPA, ELOVL5, USP30, AIRIM, ACTA1, ALX4, DUOX2, RRS1, PRRC2C, XKR5, FZD5, MARF1, TRIB2, OSBPL9, POP1, ARSD, PLXNA2, KAT7, AFG1L, CREBBP, NOCT, ARID4B, CD8A, VWA8, TTPA, LRRC75A, REXO1, MORN5, SRRT, GIPC3, GART, LRRK2, TUBA1C, UMODL1, LDLRAD3, SAFB2, PRSS12, SLC60A1, TFAP2B, RNF145, TBC1D25, HIC1, KIAA1210, ZNF254, STOX2, CCDC85A, MOCOS, PBX4, SCMH1, CCDC57, SAP18, CAMSAP1, STAC, USP4, PLGLB1, KCNK15, TENM1, ZBTB48, MRGBP, DUSP15, CD44, MYO18B, PDZD7, ERCC6, KLHL31, OSMR, DNAH3, DCAF17, KCNB2, TNIP1, NUBP1, PITX2, ZDHHC1, ENTPD7, HERPUD2, PRKN, CRIM1, MRE11, FOXG1, SETD3, HSD11B1L, TMEM52B, CD200R1L, PCSK4, BAZ2A, TMEM67, TNFAIP3, CACNA1D, CDHR3, KCNJ9, DDX19B, B3GALT6, ADH6, SHISA2, ZNF541, ERMN, MAD2L1BP, TGDS, ALPK1, SMCR8, SLITRK3, PON2, MYO9A, BTBD8, KCNK18, PPT1, BCR, SHANK2, UBE2V1, DIS3L, RTN1, ADGRA2, LIMS2, KCNA7, CDH4, SCARA5, BDKRB1, RBPMS, FCHSD1, VNN1, METAP1D, TMIGD1, LRFN3, BZW1, FRAS1, MTRFR, TMC5, SERPINB2, GNPNAT1, CEBPZ, ZBTB40, MLYCD, GCK, LIMS1, PSMD3, PLXDC2, KCTD4, PLK4, INPP5F, S100A1, KMT2D, PRICKLE2, OCSTAMP, AIRE, TMEM216, EFL1, SULT1B1, SNTB2, MAGI1, STRIP1, HSPBAP1, TC2N, ELP1, ADRB3, HSPH1, INSYN2A, SHROOM4, TMEM177, SEC16B, PARP3, MYBL2, MAST2, VPS13C, STOML1, EIF4EBP2, GPR176, TLE3, SSH2, MAN1A1, LMOD1, KRT80, EPHA8, SLC39A8, GPRIN3, CTTNBP2, COMP, MTMR11, CLDN1, SHPRH, HPCAL4, RASA4, CXCR1, ZHX3, SPRTN, MIMS1, DGKG, OPN3, LSM11, SLC9A1, CNGA2, PTPRG, FHOD1, AXIN2, HJURP, UNC13D, EP400, ASPM, CIAPIN1, KPNB1, MCMDC2, PTPRB, RTTN, TMEM156, TMEM266, MCRS1, MPP4, PTPRC, TMEM70, H3-5, NQO2, SSBP1, FARP1, CPT2, IL15, NCAM1, INCENP, NSUN5, ITGB1, ARHGAP25, POMGNT1, SLC6A9, ALDOC, ANKRD50, CDCA7, CDCP1, XPO7, HMG20B, PRIMPOL, NLE1, MUTYH, CCND2, FZD8, WDR6, FTSJ3, CAPN1, CYP1A2, CHTF18, FUT8, IL12A, PIKFYVE, NOVA1, KDM5B, ACTR10, CLDN5, ARHGEF9, RUSC2, ZNF438, PCGF6, PLEKHG5, GBP1, NUAK2, DCHS1, GRIN2C, MZB1, FAM184B, CCDC82, CUX2, NHS, OLFML2A, ENPEP, C6orf163, ARMH4, GALNT10, PITPNM2, XPOT, SLC46A2, AR, NME5, RFC5, MXRA5, PARD3, DUSP12, XRRA1, GRIK4, POLR2M, COL1A1, CD3E, ARHGAP36, CPED1, CCDC186, ZFP36L2, TERT, CERCAM, ARID4A, ZNF462, R3HDM1, CRP, MGAT4C, MIEF1, SPAG1, NASP, MAPKBP1, ASMTL, MPHOSPH10, SHROOM2, ZAR1L, TMEM59L, PRR5L, XKRX, TMF1, PLCB1, DST, ERMARD, ADORA2A, CCDC88A, SPATA17, CDH1, ACTR5, PYROXD2, NSD3, ZNF692, GPRC5B, PARG, CHIA, NRDC, LRRC73, CLRN2, PFKFB3, SLC24A4, RPH3AL, FGFR1, SCN8A, ISL2, GDF3, ARHGAP24, OTUD6B, MRPS22, TOMM34, EEIG1, ZNRF1, C10orf71, KLHL40, SPEN, SBSPON, CDS2, ARF4, CAMKV, TAS1R1, ARMH1, RO60, RXRG, GAN, AMT, ZPR1, MOV10, PTGFR, COL27A1, PKN3, DOCK5, ECHDC2, APBA2, NOP16, TBR1, SHC2, NUBPL, CEP76, IL17D, CCDC157, CHD7, SALL4, HMCN1, P2RY12, WDR3, DMXL1, NME9, ZC3HAV1, TPBG, LHFPL4, CENPO, MTHFD1L, CASP8AP2, MTBP, NRG3, KLRD1, SYNPO2L, ANXA8, ZCCHC14, ABCB1, SLC39A1, PLIN4, CLCN5, BLOC1S6, SPTBN4, PAK6, PAK3, KCNK4, TRPT1, DHRS7, SNCAIP, NDUFB9, F13B, ZNF142, SLC46A1, FKBP9, BLTP3A, DRD4, PRAG1, CEP170B, SLC35A4, ATP5F1B, HIP1R, TAF1D, RBM14, APTX, ABCB11, AP5Z1, TNFRSF25, FOXI3, SLC4A1, ITFG1, JAM3, MTDH, RACGAP1, LYST, THOC5, LACTB, KCTD19, RUNX1T1, QTGAL, GNPTAB, LMF2, ARSI, SLC12A5, NPM1, AP3M2, ATG9B, CHUK, TBXT, SPEG, NUP42, CCDC13, GNPAT, ACAN, RPUSD4, ABITRAM, TSTD3P, CNOT6, SNAPC2, BLM, FBN2, TIMD4, HPCA, RIC8B, TTC31, PANX3, LRRC74A, COL28A1, ACKR2, HRG, CEP104, DHTKD1, OTULIN, TSR3, PVALB, SLC11A1, NFAT5, PHOX2B, ATG7, SYCP3, TTC29, NECTIN1, QTRT1, MMP27, CFH, LEMD3, AP4S1, DOP1A, DHX40, GRIA1, DEPP1, WDR31, TAF4B, FAM124B, GTF3C2, RELCH, RTKN2, WDR54, CIT, VWF, ARPC1B, CD55, LASP1, B3GALT2, DAZL, CHRNB2, SNX19, SEC14L2, TLL1, MASP1, CHST9, TBC1D16, CLDN15, GPATCH8, MATK, LTBP2, PDCD11, WNK4, PGGHG, BORA, ABCA7, HEYL, ACRBP, ZNF777, LRRCC1, PPL, DGKZ, CNNM4, PDCL2, DPYSL4, BEST4, DPH1, PHF14, PARS2, RCBTB2, GRIP2, ARID3A, FBF1, ZC3H11A, JAK3, SCNN1G, SLC12A7, SARDH, LTO1, THNSL2, CPAP, MAPK8IP2, CLRN3, CDKN1A, ARHGAP31, DYM, BACH1, PTCHD4, MACF1, FAM110D, ABHD1, UGGT2, MICAL3, CYP27A1, ARHGEF17, RFX5, PRDM8, MYO7A, RAPGEF4, TCEANC, WRNIP1, SETD7, DCLRE1A, SLC67A1, NOTCH1, CD14, CARMIL2, PRSS57, AKR1E2, ANKRD13B, SLC24A3, OTUD4, CD200, SRGAP2, XKR8, LRSAM1, NCKIPSD, FAM120A, BRD2, SEC23B, KCNK3, CATSPERE, SDHB, PLD4, TIMP4, TOP2B, USHBP1, TSPEAR, RARS1, TBC1D31, PTCH1, CMTR1, ZBTB10, CCDC97, C3AR1, WNK1, TARP, ZMYND10, CGNL1, INTS6L, SYNE2, MRTFA, CUBN, FMN2, APC, FIP1L1, GPR162, CEP192, PURA, NEMP2, XPC, JARID2, SIGLEC1, CCDC175, NGLY1, IGLL1, PGAP3, OBSL1, VPS13A, EME1, STING1, FAT4, HSPA12A, FAM13B, PLXDC1, ARHGEF12, PREX1, INSYN1, NR4A3, WDPCP, GDF11, F8A3, AQP12A, KIAA1549, PELI2, AMN, FAM184A, ATXN1, SFMBT2, CFAP100, VPS37C, CEP55, ADAMTSL3, LMAN1, BAAT, KDR, NFXL1, ACTG2, ATP8B2, RXFP1, AASDH, ZSWIM6, SYT15, ZNF395, KAZALD1, EEIG2, RARRES1, ITGB3BP, SNRNP40, SACK1D, NRXN3, COL4A2, INO80D, BCOR, CHRNA10, NIPAL1, RAI1, ZDHHC3, SRA1, HEPH, CACNA1S, IGSF3, PPFIA2, RASA1, URB1, SERINC2, VIM, DACH1, NUMA1, PPARGC1B, CAMKK1, PCCA, PKDREJ, LARP1, ANKRD2, PDGFRL, EMC1, HSPA4L, CAPS2, DSEL, STIL, HEXIM1, MTCL2, NOL8, CCDC40, CHD5, PIAS3, NID1, TTF2, OTOA, SRPX2, CIDEA, GPER1, BPIFB6, MDC1, RNASE6, YTHDF1, PNISR, ZZEF1, ABCA1, PDP1, H2AX, YEATS2, FKBP15, PM20D1, POLG, SSTR3, SOCS7, DLC1, KCNN3, DYNC2H1, B3GLCT, ASAP3, CYSLTR1, MMP16, LRCH2, WDR90, TPD52L2, APIP, CSPG4, NAT8, CWF19L2, SPCS1, UEVLD, TACSTD2, PLA2G4B, HTRA1, HSD17B1, HSD3B7, CKAP2, KIF18B, THSD7B, HINT3, F2R, RET, ADCYAP1, RNF17, HESX1, LRATD2, PIDD1, TAPBP, THRSP, GPR157, NOL11, BBS4, PTPRN2, SLC25A24, ESPL1, ABCC9, SELP, NPB, LAMA5, MYO1H, SYTL1, LBP, ARHGAP30, GPR37L1, ZFPM1, FGF10, KDELR2, FAAP100, CBLN4, ACOT11, ST6GALNAC1, EPB41L5, SBNO2, SPPL2B, DNAI7, ASCC3, GFUS, HPS1, SLC4A5, ADRB1, MTRR, CEMIP, SOBP, TRMT2B, ZBBX, NIN, NLGN2, DDX31, GEMIN4, SOCS4, PRIM1, ANKRD34C, CD5, NOX1, L3MBTL1, NKAPD1, SLU7, PAWR, CEP290, NPAT, KIAA0319, CD48, KCNH2, APBA3, ZFYVE26, DECR2, DNMT1, RPRD2, SLC35G2, AFG3L2, SERPINF1, KMT2A, QSER1, FCSK, DENND2A, GPALPP1, SLC30A6, UNK, TECPR2, PDXK, LRP4, SH3GLB2, FBXL5, FAM161B, MST1R, MATN3, CROCC, NR4A2, GPR107, TUBA4B, LZTS1, PLCL1, CNTRL, PASK, PGRMC2, DHDH, TBC1D1, OS9, CNKSR1, DNAI3, CDHR5, DNAAF5, SACK1F, GABARAP, DNMBP, SMG6, TELO2, CFAP251, LAMB2, SMPDL3B, MAP2K3, KREMEN1, SEL1L3, NR2F6, KLRF2, GPR83, PIK3C2B, ESCO1, CPOX, AHNAK2, SCN2A, HAO2, F8, VARS1, DSP, EXOG, LTK, PDE4C, DYNLL1, C6, C1QTNF1, CAMK2G, STAB1, PINK1, PCDH15, ZNF609, GORASP2, FAT1, BRD9, BTBD19, COPB2, KIF5C, TMEM221, PLEKHG4, TNS1, FAT3, RBBP6, EPHB1, HORMAD2, SEMA6C, CKAP5, MARVELD3, B4GALNT3, MFSD2B, PRPF19, SPR, PPP1R21, DOHH, MERTK, LMOD3, SLC60A2, CTIF, WRN, TGS1, RNF6, HOXB1, BOD1L1, SMIM3, TSNAXIP1, TECPR1, GADL1, PROSER2, KIF11, INTU, CFAP96, ZGRF1, CACNA1A, ADGRG2, MID1, RBM6, H3-3B, TTC38, SEC31A, RNFT1, MANSC1, DBH, MADCAM1, CCL26, OLFM2, URB2, GOLGA4, PRKAG1, TOR1AIP2, CCNL1, MKRN2, PARP12, CDON, AKAP9, LEMD2, TNRC18, FCER2, HTT, SORL1, ACOT7, SLF2, THYN1, ECE2, TBX22, NT5DC2, CDK15, PRMT2IP, MAB21L2, VPS9D1, CCDC124, ZNF507, POMT2, MTMR3, HPS4, CEP19, ICE1, RORA, NSUN4, SEMA3B, AP1B1, COL4A5, G6PC2, GRAMD1B, PLAGL2, CYP1A1, PGS1, GSDME, SCN5A, PLCH1, SLIT1, METTL25, ILDR1, SCAPER, ATP10D, GGA2, SCN9A, NDUFB5, CDCP2, CEP162, TTC21B, ASPN, DENND4C, ADAMTS9, SLC6A2, COL14A1, ABCG1, FGD6, FBXL3, EVC, GTF3C6, EVC2, GGCT, IRF9, WDR11, C1QL2, DHH, CD34, SMG8, UFM1, SNX12, ADAMTS13, SMARCC2, MARCKS, RMC1, SSTR1, UBAP2L, VWA2, DYNC2I2, KDM2B, FRY, R3HCC1, ENTPD3, UTP25, COQ2, NBEAL1, MAPK10, RGS12, VANGL2, DDX17, FLT1, OCEL1, CEP97, BABAM1, ZC3HC1, UBA2, ECH1, ABCA9, MIEN1, ABCD4, TAP2, SFMBT1, UAP1, SPCS2, SLX4, EIF4A1, AP5S1, ARRDC1, DCDC2B, CHGA, ATP5F1C, PALB2, MYG1, SLC3A1, TRAPPC2L, CEBPA, FAHD1, DYSF, MCM9, KIF26A, ANKRD40CL, D2HGDH, VEGFC, ADM, RRP12, PTPN14, RNF43, RAC2, PHC2, MED12, DMXL2, CHAF1A, LRRC14, NEIL2, EEF1AKMT1, CCNF, PCDHGA2, SPRY2, ROBO4, XIRP1, BRCA1, IGSF5, TNPO2, EFTUD2, TEC, IGHMBP2, MPDZ, EFCAB5, PCTP, UTP14A, HSPB9, PLRG1, PPP1CB, TSFM, FZD2, BRCA2, MYO10, ADGB, MRPL1, PBK, RHCE, FUZ, CNDP1, CHAT, SIRPA, F10, PCYOX1L, AARS2, NMRK2, GLE1, ARHGAP45, NEO1, HCN4, PPP1R9B, DNAJB2, PHF19, PRKDC, SCG2, FBXW8, SETDB2, TMX4, MED1, SLC22A16, COL4A4, GHR, TCF7, LOXL3, LZTS3, PPP6R2, TMEM214, PUSL1, DDIAS, NUDT9, SCAF4, ANKDD1B, ADPRH, PDE4DIP, ANXA4, PARD6B, PKHD1, ERCC4, ACVR1B, ATP8B3, TSNAX, CCDC12, HSP90AA1, HYAL3, CALD1, TNN, RAD51C, FGD3, HARS1, INPP5B, MAST1, FANCE, ERG, SPRYD4, NPL, KIAA0586, GSAP, TERF1, OMG, CBLN1, NEFH, LARS2, P2RX3, FZD9, LRIF1, CARD8, SELENOW, SUSD1, KAT5, ADAM10, USP43, ADGRB2, KLF13, TESK2, KIF14, THRAP3, KLF10, KIAA1614, MTMR4, PDLIM7, PCBP4, XRCC6, COL6A3, ITSN2, RBFOX2, GTF2I, CCDC17, ANKRD42, UBXN6, RNF32, SULF1, GAMT, PARPBP, RAB3A, PTTG1, PDCD6, WDR88, ASXL1, USP12, FAM120B, ST6GALNAC2, SLC22A13, UBA52, LY75, SYT11, TAP1, DOT1L, FER1L6, LAMB4, RGS10, C1orf115, TMC7, PIGBOS1, MINDY4B, TBC1D9B, EXOSC10, RANBP2, GLI1, NDUFS1, RPLP2, MAGOH, TTC3, CCNI2, NUP210L, SIX3, ASXL3, CELSR1, GPD2, APOD, ADGRL2, NAV3, GPCPD1, FHIP1A, CNNM2, VPS13B, MYO1G, AAAS, CCDC177, LTN1, PPM1B, KDM5A, ABRAXAS1, ADGRL4, PUS7, DRC12, GON4L, FRMD7, FANCM, FKBP10, CEP164, INKA2, MYD88, KIFC1, H4C16, CALM2, KATNIP, NDUFV3, HSD17B12, IGF2BP1, SACK1H, SNAP91, SYNPO, ATAD5, IBSP, GSS, CENPP, CHRNA2, CC2D1A, CYP4F11, LOXL4, BFSP1, LAMA4, TCTN1, TENM3, GOLGB1, UFL1, CTNS, CCDC18, ZFP92, EXOC6, MKKS, ARID5B, TLR7, CHSY3, UGGT1, TET3, ODAD4, TUBB2B, PCMTD2, TSNARE1, MYO1C, PNPLA8, TUBA4A, GAA, BBOF1, RASAL3, ZC2HC1C, RNF128, AASS, FAXC, MSC, GTPBP3, CCDC80, ACKR5, RTEL1, ADGRF5, CDK2, SIX4, LRP1, NKX6-1, ACBD5, TSPAN33, GTPBP8, TGM4, KLHL6, NPHP4, PABPN1L, BTBD1, RSBN1, SCN3A, FNBP4, PCSK1, CSNK1G2, RAB17, ZFHX3, THAP12, TRIM33, WHAMM, ARHGEF3, PAX3, MLH3, MPEG1, EIF3D, PODXL2, SLC9A7, ZNF750, NT5C1A, TGM6, SKA2, CENPV, SMTNL2, LEFTY2, DIAPH3, CACNG7, S1PR2, DPEP1, SRSF6, KRT10, INO80B, ADCY7, CCDC174, IQCB1, GFRA4, EXTL1, SLIT2, TICRR, HSP90AB1, CYP2W1, HYI, LCA5L, ZNF335, FABP7, ARHGAP11A, CILK1, EPHB6, SMURF2, NRSN2, TIGD3, JMY, EEF1A1, USP53, MYO1F, ADAM19, MRPL19, TBCE, ADAM12, ALG14, IFIT5, STAM2, TFPI2, PSPC1, KIF15, PCSK6, GPAT3, PPM1H, CATIP, PTCH2, PTPN13, CLEC18B, DOCK11, NUP133, USP2, ALPP, PFKFB2, PKD1, TTC28, C2CD3, WWC3, CD244, DZIP1L, SDC3, CSRNP2, KIF20A, PGC, CHRM4, JCAD, OTOS, FGFR4, PROX1, LCOR, SLC18A2, SLC8A1, KNTC1, NCKAP1, NID2, EXOSC3, KIF3B, FEV, SHPK, CDC42BPB, KLHDC4, JAML, SLC9A5, SKIC2, RNF223, ATL2, CCDC102A, DGKQ, FSTL4, COL5A2, H3C1, CIC, GRIN1, COASY, RNF19B, CSMD2, CCDC91, MICALL1, GAREM1, LMTK1, BAG4, KIF4A, C20orf96, CCDC73, XYLB, CRYBB3, DOCK10, ITIH3, NPTX1, ZIC5, SLC30A8, VIPR2, LACC1, SHOX2, PIK3C2G, HOXA4, ZNF318, DLX1, ZNF804A, NOP53, AUTS2, RPS7, PECR, KALRN, CPTP, HMMR, ULK1, AGXT, BBS10
